Gene lists read by software from the paper's tables and supplementary files (Rummagene). Names were converted to human gene symbols, whatever the organism studied; row order is not kept.

Genes (12): ADAM22, ADGRV1, AOC3, CACNA1A, CNGB3, ERCC4, F5, FBN2, HGFAC, PLCG2, PTAFR, TAAR1
Column: pone.0100322.s007.docx-0-Gene
Caption: shown in Table 3 and the problem lists for these SNPs are shown in **Table S7**  Shared diagnosis lists for the 12 selected SNPs. (DOCX)  Click here for additional data file

Genes (6): CLEC1B, DNAH5, IL2RA, INPP4B, PPP1R15B, SELP
Column: pone.0100322.s006.docx-0-Gene
Caption: generally attributed to external/traumatic causes rather than intrinsic lung disease. (See Table S5 and **Table S6**)  SNPs excluded based on record review. (DOCX)  Click here for additional data file

Paper: PMC4065041
